Gene lists read by software from the paper's tables and supplementary files (Rummagene). Names were converted to human gene symbols, whatever the organism studied; row order is not kept.

Genes (17): CDKN3, CHCHD10, CHEK1, COMMD1, DDAH2, GCAT, GMPPB, IDNK, IGFBP2, MPV17L2, PSMB10, PYURF, RASD2, RXRB, TOMM5, UAP1L1, ZMAT5
Column: NIHMS1676624-supplement-6.xlsx-Fig_4l-Unnamed_2
Caption: “negative regulation of transcription from RNA polymerase II promoter,” and “mRNA processing” (Figure S6A; **Table S5**)

Paper: PMC7980622
